Paper: PMC10170829
Source: Rummagene, which extracts columns of genes from supplementary tables. Genes are given as human symbols even where the study used another organism, and not in the table's order.

Column: 13075_2023_Article_3057.nxml--Transcriptomics
Caption: were differentially expressed in SLE B cells by DNA microarray and proteomics. The top **1**  Molecules with the greatest expression after the removal of IFN-related moleculesMoleculeDEFA3S100A8LTFCAMPS100PS100A9CTSGCH25HRETNS100A12
Genes (9): ALDH2, ANP32B, C3, HSPB1, ITIH2, ITIH3, LTF, MNDA, SERPINC1

Column: 13075_2023_Article_3057.nxml--Unnamed_4
Genes (10): CAMP, CH25H, CTSG, DEFA3, LTF, RETN, S100A12, S100A8, S100A9, S100P
